Paper: PMC7609726
Source: Rummagene, which extracts columns of genes from supplementary tables. Genes are given as human symbols even where the study used another organism, and not in the table's order.

Column: 41598_2020_75945_MOESM1_ESM.xlsx-Foglio1-miR-4507_associated_targets_in_miRTarBase
Caption: Supplementary Information 1
Genes (63): ZFP14, ERGIC2, HOXC8, H2BC3, TXNIP, ARF1, SURF4, NFYA, RDH10, PTMA, HM13, PITPNM3, CORO2A, H2BC26, H2BC13, SCAMP3, NOM1, HNRNPUL1, H2BC1, RIOK3, H1-6, MAPRE2, ATXN2, SLC1A5, EIF1AD, PRR11, SLC22A3, AGO2, H1-4, PPM1N, TPRG1L, DCAF5, SACK1D, H2BC9, PPP6R1, ISY1, H3C2, DSTYK, TIMELESS, DLC1, SLFN12L, TRPM7, LCORL, NUP93, TECPR2, SETD1B, LOXL2, PTPN14, H1-2, BAK1, VIPR1, RAB3IP, SIX1, CNNM2, RPTN, H3C4, MED7, SERPING1, IRF2BP2, SDCBP, ANKS4B, CCDC117, PEA15

Column: 41598_2020_75945_MOESM1_ESM.xlsx-Foglio1-miR-4507_predicted_targets
Caption: Supplementary Information 1
Genes (269): MANBAL, METTL13, FBN2, CYP19A1, ARRB1, TEAD4, PTCHD4, ZNF518A, CPNE8, ID2, CHTF8, CCSER1, GPR158, TRIM38, FBXO32, NOTCH2NLA, NLK, ATP2C1, ZNF337, TENM1, GBP4, TNR, ASXL3, GABPA, EFR3B, SIN3A, CCDC3, PCSK5, RASSF10, STC1, SLC28A3, SMIM10, PPP1R11, TRABD2A, SLN, TBX5, ZNF568, NUTF2, RTN4IP1, RANBP3L, CNTN3, TBC1D3D, ZBTB1, DSC3, CCR2, CTSC, RUFY3, YY1AP1, SHTN1, DTNA, KAT6A, MYH11, ECHDC1, CHST11, GALP, SINHCAF, C1QTNF9, DDI1, TLN2, ESRP2, ENKUR, VWC2, ASB8, DCAF10, WNT1, EGR2, INHBA, ZBTB20, XRCC2, TBC1D3F, MOSMO, MED13L, CLEC4D, KANSL3, TBC1D3E, KSR2, FNDC3B, MTMR4, LMLN, CHRNA9, NR2E1, BCAM, TP53INP1, HSPB2, FKBP5, PABPC1L2A, SCN9A, GID4, PSEN1, ZNF442, TIMM8B, SV2C, ALX4, CC2D1B, TGM2, SLC6A11, PDK3, TBC1D3H, MPIG6B, SLC4A10, MRPL20, ATXN1, STK39, PABPC1L2B, C1R, N4BP2L2, TBC1D3L, GIPC3, PPP1R12B, FNDC5, LILRB4, SNAP29, C10orf53, TEAD1, MOB3A, KRTAP5-9, TBC1D3B, WNT16, TRAK2, MEIOC, DNAH5, SOX12, MAB21L2, UBFD1, TENM3, RASSF8, TBC1D3K, ABCA1, LRGUK, ECSIT, TBC1D3I, CNTN4, ELOVL7, TAPBPL, ZFHX4, GHITM, NTNG1, ASB14, HECW2, SOHLH2, SDCBP, SLC25A3, MAN2A2, WIPF1, GADD45B, ZNF333, NCOA2, TBC1D3, VSX1, STAC, MCM3, SERF1A, HOXA1, PTPRT, LZTS2, MS4A1, CCDC8, TCAIM, MSR1, KPNA7, ONECUT2, PITPNM3, ZNF616, TBC1D3C, TRAPPC2, GPSM1, CDIN1, ZNF829, ARHGAP26, SLCO1C1, PHACTR1, CEBPG, ZHX3, ZNF564, CHERP, MAVS, PTPRJ, KCNJ11, ETF1, OAS1, GDA, TMEM178B, GPR171, SRRM4, BRINP3, TRIAP1, COLGALT2, CTRL, PSG8, KCNB1, EPPIN, KIF26B, CERS3, PEG3, CORO2A, HCN1, GNAQ, CPEB3, RPL27A, SESN3, THG1L, ZNF608, SIRAL1, MRPL30, OPCML, SGPP2, POF1B, SERF1B, RIMKLB, NOVA1, CREBL2, DIP2B, STAM, COL1A1, ARK2C, GGCX, SMAD3, SV2B, PAPOLG, PNPO, PHKG2, FGA, SLC5A12, NAP1L2, ZNRF3, KCTD16, CCR10, OTUD4, TXNDC8, TXLNB, XKR4, FAM110C, EDA, IL2RG, SRR, ADAM19, KCNQ3, KLHL13, CALN1, MSANTD4, RCOR3, AREL1, SLC12A3, VPS45, C16orf95, RNASE13, RNF10, CNKSR2, EHHADH, DENND1A, TRIM10, AZIN1, RAB1A, BTD, PTMA, SPRED3, CCL2, SPEN, ALKBH8, KHDRBS2, MOV10, THBS4, CACNA2D1, LETM2, PRRG1, AKT3, HTRA4, CHRM3, TBC1D3G

Column: 41598_2020_75945_MOESM1_ESM.xlsx-Foglio1-miR-3185_associated_targets_in_miRTarBase
Caption: Supplementary Information 1
Genes (164): ATP2A2, SERPINB5, HS6ST1, CREBL2, CLCN3, S1PR2, ZIC5, CYP4A11, ERH, EEF2, SLC44A1, BBS9, SALL2, GOLGA6L10, DAD1, LURAP1L, EMP1, SATB2, RIMS3, LZIC, BUB3, GPR35, LRRC58, TLR5, ANKRD52, CPE, MPRIP, TNFAIP3, MSANTD2, MOG, HOMEZ, CNOT6L, OTUB1, VEGFC, CPSF2, CTC1, AHCYL2, OPHN1, AKR7A2, ARF6, DR1, ALG9, TAGLN2, STX11, NR1D2, CYB5R4, MSN, NDNF, VCAN, VCP, DNAJC10, LRIG3, DCAF7, ZNF12, ITPRID2, CANX, RNF185, RAB1B, HOXA3, THUMPD3, WIZ, GATA6, STK4, ANKIB1, SEMA5A, ZNF256, NEGR1, C20orf96, PHLDA3, ASPNAT, CNGA3, RNF121, PFKFB3, FOXC1, CTHRC1, CALM3, TIMM22, CCDC117, EXT2, MINDY2, WDR41, TUBB8, NELL2, SLC71A2, CYP4A22, GLUL, PMAIP1, JUND, PACSIN1, MINK1, UCHL5, GPHA2, PPP1R15B, HEMK1, DDT, TSPYL1, TAFA3, KPNA6, YARS1, SUZ12, TMED7, ETV3, HSPA4, KHSRP, LIN7C, KDM5B, PPM1N, SEC22C, REG4, TMEM216, TLR6, GOLGA6L4, GLO1, RAB1A, POLE3, ARHGAP42, FBLN5, PANK1, PSMA5, SMARCD1, CTNND1, MAP2K4, ZFP36L1, HGFAC, DDX21, AIFM2, APLP2, NCOA4, TFRC, C4orf36, TRMT9B, ZDHHC20, CHST11, AKAP11, PPP3R1, NCOA1, NUDT4, ARL10, SF1, CHRDL1, DCAF15, COL4A1, COQ10B, UBE2W, DYRK3, TPD52L2, CDH6, WRN, PGK1, NFIB, NEK7, SRF, TM9SF1, HIF3A, FHIP2A, ARHGEF7, SAP18, PRDM10, PTGFRN, TRPM7, FXR1, FEM1C, FYRD1, HNRNPA2B1

Column: 41598_2020_75945_MOESM1_ESM.xlsx-Foglio1-miR-3185_predicted_targets
Caption: Supplementary Information 1
Genes (920): IP6K3, STAP1, SPRY1, TLR6, SYT4, DPYSL5, FGF12, ERG28, SLC2A13, PRPF40B, C6orf120, NECAP1, PHF3, SLC9A2, MKLN1, MLLT11, CNOT6L, RIMS3, TEAD1, CERS6, CDHR3, MECP2, MICAL3, PPP4R3A, LILRB4, ARL4C, PLA2G4D, SRRM1, HDX, S100A7A, UBE4A, PIANP, TSLIG2, ANKRD22, TNK2, TPR, ANXA3, JARID2, PDZD7, TLL2, RAB1B, CENPU, IGF1R, USP49, SLC38A4, MARF1, TMEM135, PHACTR2, COA8, ZBTB41, ASPH, ACAT1, UBAP1, RAD21, USP25, SLITRK6, C20orf96, SPATA18, EPHA3, C1orf74, INO80D, GCC1, TRIM44, SLC10A7, AFDN, RAG2, YOD1, CRIP3, RABGAP1L, NR6A1, COG5, CELF2, KPNA6, HS3ST3B1, VPS53, RUFY2, DUSP19, ACE2, ADSS2, RBM46, STON2, PIK3CG, MON2, ANKRD34B, RBMS3, PKD2L2, SPOPL, IPCEF1, YIPF4, SLC36A2, STXBP6, DEPDC4, NUDT21, UTP14C, PYGO2, SCIN, PGK1, PPP3R1, CHSY3, PLXDC2, KIF21B, GTF3C4, CA3, CLCN3, ARID1B, GPR22, CDH8, RMI2, UBXN7, HOXB2, DNMBP, NR2E1, GFRA1, RNF150, ADGRE1, TMEM167B, FAM107A, CEP41, RASGRF1, RAB10, RAB39B, FBXO42, FMO4, DLX6, EXOC8, ADAMTSL1, ANKS6, MFGE8, CYP4A22, STK24, MAP3K7CL, KAT7, FOXA2, CCDC102B, SASH1, UBE2D4, SMAD2, C5orf24, AKT2, TMEM120B, SMU1, MAP7, B3GALNT1, BEND6, HSD11B1L, MSN, DDX46, EMB, SMARCD1, WASHC5, PFKFB3, ZCCHC24, HSPA1L, TSPAN7, CCNA2, TMEM174, GFOD2, MAGT1, TPTE2, FAM168B, ADAM10, OXTR, ITPRIP, CLEC3A, SLC30A7, MMP11, SCN7A, ERH, PFDN4, RUSC1, MEIS2, NSD3, FKBP15, PCDH20, GDF11, PCDHGB7, TMEM245, CREB1, ERO1A, PDE10A, FSD2, RFX3, RAD51D, SERAC1, KLHDC10, EPB41L1, TP53INP2, KCNRG, SMAD4, CXCL13, NKG7, POU2AF1, ST3GAL1, ZBTB20, LCP2, KRTAP5-11, C3orf70, CMKLR1, LYZ, DPH6, KICS2, TMEM121, FER, MRPS25, SORCS1, TOR1AIP2, LAMP2, YIF1B, CASP9, DGAT2, EPHA7, HROB, AGL, GLS, ZNF200, FGF14, VCF1, PAK3, FPR2, BMPR1A, FGL2, DNAAF11, CROT, SAR1B, WWC2, IGSF21, AAK1, LDLRAD1, CAMKK1, ARV1, TMEM106B, ZNF385B, LIN7A, SMPX, FAM81A, SLC35F2, BNC1, CPEB2, TP63, KCTD9, UEVLD, CTBP2, TPGS2, VSIG1, TNNI1, GSTM4, CLIC5, TOR2A, FAM133A, NAP1L3, PRKX, CBLB, RAPGEF2, SLC36A1, RSBN1, TRAPPC2, ZSCAN23, MYCT1, DDX21, GLCCI1, MMRN1, ACKR2, ZNF585B, SETD9, KAT6A, UBN2, SH3D19, ZC3H12A, ERCC1, SLC2A12, CDH17, PEX10, ZDHHC21, NEXN, GIGYF2, RALGAPB, DDHD2, JAM2, DUSP1, FXR1, NAPEPLD, COLGALT1, ZNF652, CNRIP1, PKN2, USP15, NPAS3, CCNC, NDUFC2-KCTD14, PAIP2B, DEPTOR, PCDH10, LBH, PCMT1, CNIH4, LRBA, HOXD9, PRKAA2, CBX5, MRPL35, DHX32, KRTAP5-2, SIX4, DEFB127, EFR3A, GIMAP6, MED13, APBB2, EBF3, NFIB, CD109, TMOD3, MTFR2, MYCN, PDZD9, SRGAP2B, ATG12, ZFC3H1, GGACT, RLIG1, UBE2W, TMOD2, PTAR1, ZC3H6, TANGO6, C3orf52, FOXN3, PEX3, ZNF492, HBP1, USP30, ARMCX4, DAZ3, IDE, RPL22, DDT, ALG1, KRAS, DCUN1D3, ANO4, DKK3, MLH3, ZC3H12B, ALG2, ANKRD45, EGR1, ATXN7L1, NAB1, WDR64, CSRNP3, MGLL, MMP19, PLPPR4, PAPPA, BTN2A2, USP44, CREBRF, STEEP1, PALM2AKAP2, TCF12, ANKEF1, IL36B, OSMR, KATNAL1, SAMSN1, WAC, PKP2, LNPK, NBEA, ZC3H12D, SYNCRIP, PLXNA1, SC5D, SUCLA2, CHKB, RGS13, CDKL5, SLC26A9, LARP1, CADM2, RASGRP1, ACADSB, ANK3, TRERF1, ADAMTS6, AUNIP, MLLT10, CREM, PPP3CA, FAM234B, MSRB3, FGD4, SOX9, AHR, UFSP2, ENSA, RER1, STK4, RAB3D, ZBTB44, MAPK9, EXOC6B, C2CD4A, SOS1, SAMD8, CYB561D1, SSNA1, PAK2, VAX1, SLC29A3, CXCL17, ABI2, PDP1, PRRG4, HSD3B2, EDRF1, CLDN1, SPTLC2, DAZL, CLVS2, NRIP1, SLC39A11, TBR1, SRSF1, DSCAML1, MAGI1, TAL1, FGF2, EIF5, STXBP5L, FOXE3, OXSR1, FZD10, MAPK13, ACVR2B, ZNF680, LMOD2, SLC29A2, FOXP2, GRM5, DNAJC18, MCFD2, RUNX2, DCN, SNX27, MYADM, ANGPT1, NOS1, TMEM225B, GPR155, ATP10B, STRN3, MEF2C, MAPK10, FAT3, CXCL12, OTULIN, MTPN, PDX1, PRKAG3, SLC15A5, PDLIM5, TRIOBP, KBTBD6, IRS2, VAV3, BET1L, HRK, SGIP1, KHDRBS2, PDE1A, NRXN2, LRRC39, EHF, S100Z, PIK3CA, SLC35B4, PIAS3, GIT1, NFAT5, STAU2, BCAT1, MYF5, UNK, PSD3, LRP8, SGMS2, DENND2D, ZHX2, C14orf132, ABLIM1, MMP28, ADRA1A, SRP68, ITGA9, MAF, MYBL1, WDPCP, MRPL30, RANBP6, TMEM47, RAB30, DAZ4, MACF1, PLXNC1, TMEM35A, ZNF785, YARS1, GPX6, ARPIN, NT5E, SPRR4, XRRA1, ARL14EPL, ADAMTS5, TRMT61B, GALNT13, RPRD1A, APOO, NCOA2, SRP72, RAB5C, ADAT2, FAM111A, MINDY2, KITLG, PRRX1, ITGB3, LAMTOR3, ALDH1A1, EN2, ZIC1, DCX, DENND4A, COL1A2, IQGAP2, CEP68, NEGR1, MEGF11, AMOTL1, FRMD6, CCDC39, CWF19L2, RB1CC1, IKZF4, SHANK2, GPR174, NOX1, CES4A, CCDC73, LYZL6, ZNF705D, PPP1R15B, ST7L, CCND2, KPNA4, NCAPG2, FGF13, TCF24, RAB6C, CANX, EML4, FABP7, INSR, DAAM1, FHIT, ADRB1, GRB10, STK32A, MAP3K9, TFAP2A, KCNJ8, ENTPD1, CYSLTR2, FAM171B, DCAF15, LMO3, CD209, PRR23C, CD244, KCNQ4, RAB1A, LYPD6, SHISA6, CIMAP3, CXXC4, RTCB, CHFR, FAM13A, CST9, SALL1, NDE1, ANKRA2, FOXRED2, TRAPPC3, ACAP2, SEMA5A, SESTD1, TCN1, SYT13, CNOT4, EPOR, CYB5D1, HSP90AB1, ATG13, RBP3, MED14, ADGRB1, HMGCR, ZMAT3, FMNL3, KLK3, PAPOLG, TPP1, LIN7C, AP3M1, IYD, EFHD2, BTNL8, SHPRH, IL33R, HPCAL4, ARK2N, RFX7, ARPC5, TGFA, ACLY, ZNF705A, ISM1, KRTAP4-1, KBTBD12, MTCL2, NAALADL2, UBE2K, ARHGAP21, PDE1C, ST18, KCNIP1, POU2F3, COL4A1, PPP1R12B, HNF4G, PXT1, AFG2A, BRD2, PDCD6IP, INTS6, NAA25, CACNB4, GPR135, SBNO1, BBS9, ERCC8, STAC, PICALM, HNF4A, GNG12, POU3F1, RB1, SLC13A3, C1orf50, INPP4A, COL8A2, RNF208, MS4A4A, ITPRID2, RORA, ZNF697, GTSF1, ADCYAP1, PPP2R2A, ZC3H11A, IRF2BPL, KCNA6, SPATA45, MTMR4, POLI, UBE2D3, POLR3F, EMC6, VWC2, MRPL22, SLC25A53, LRATD2, IFIT1, CPSF6, IL6R, FBLN5, GUCY1A2, IFI44L, TBC1D30, OSBPL8, SLC44A1, SPAST, VANGL1, RAB3B, VSX2, ZNHIT6, HIF3A, CDC50A, PDK3, E2F3, ZNF260, RNF2, PPM1N, SLC24A2, KCNQ5, SYPL2, HPSE2, PTGER3, SEMA3C, TAB3, SREK1IP1, ELMO1, IFNE, ST8SIA4, SLC35F5, EPHA5, MTMR12, CCBE1, MS4A14, ZNF384, BCL6, UNC5C, ZFP36L1, DCLK1, KMT2C, ABL2, CNR1, MRE11, SCML4, OPHN1, ELOVL3, LRP6, MMD2, DTNA, SVBP, PARP14, ARF4, TOX, SLC38A1, CCDC120, POLA1, MRPL19, CNGA3, RAB6A, TAF11, PROX1, EYA1, AAR2, CSMD3, CD300LG, TNFSF4, CFAP44, ZFHX3, GABRB2, IRF6, SUSD6, PCDH19, RBBP5, SLC12A6, CPD, EVI5, SAE1, RAB3C, MTUS1, WT1, GRB14, CENPI, DAZ2, SLC6A15, KDM5B, FBXW7, FZD2, PLAT, LDHB, VCPIP1, DNAJB4, GLIPR2, IGF2BP1, IQCH, STAT5B, IP6K2, SS18L1, ZNF566, CLN5, ERBB4, CELSR2, DAZ1, NRIP3, HS6ST3, ASTN1, PLEKHG1, NUFIP2, TFAP2B, GCH1, ZDHHC3, CEACAM8, ZFP14, LAMTOR5, KLHDC8A, MTO1, TMEM170A, KRTAP1-3, STX2, NEXMIF, SNX30, STAT4, LPP, SELE, ZHX1, CA11, TMEM164, TTC14, TSPAN18, IL22RA2, DSC1, JTB, PPM1B, RIC3, C19orf44, AEN, CTDNEP1, KCNJ1, MYOZ3, DACT2, KCNE1, ZPLD1, POLB, NEDD4, DCAF12L2, JAZF1, SEMA3D, SH3PXD2B, CELF4, ADAMTS16, ZKSCAN8, DNMT1, THRB, KCNN3, SKI, SLC26A8, MAT1A, PRDM10, VANGL2, MCCC2, STARD13, PEAK1, CAMK2D, RBM11, CAPRIN2, ZKSCAN7, ZEB2, FNIP2, PIP5K1A, TSHZ2, RIPK1, FZD4, TMEM265, CFAP65, GPR107, ITGA8, HNRNPA2B1, IKBKB, HMGN3, CMTM4, ONECUT2, FCGR3B, ACRV1, PTBP3, CD1A, ABCA1, MAVS, DSE, TRDMT1, SLC1A2, PLEKHA8, FUT9, STX5, MFF, ATP10A, GP5, GABRR1, MAGEA10, WIPF2, KRTAP5-10, KHSRP, HECW1, AWAT2, ZNF106, CHRNA3, CTSZ, IFT38, CD44, CPEB3, GATA6, MCM9, AHCYL1, VAMP2, DPP6, ASTN2, VGLL2, SMC5, MED11, GNAQ, EIF2AK3, FHIP2A, ZNF184, MAOB, PRTG, PDE4DIP, ANKRD63, PRDM8, PRPF38A, CNTLN, RNASE11, MOXD1, DCAKD, NBR1, ADPGK
